Paper: PMC11093981
Source: Rummagene, which extracts columns of genes from supplementary tables. Genes are given as human symbols even where the study used another organism, and not in the table's order.

Column: 41467_2024_47955_MOESM1_ESM.pdf-1-Unnamed_0
Genes (25): KIR2DL3, NCAM1, CCR7, CD14, KIR3DL1, CXCR3, CD8A, CCR4, KIR2DL1, KLRK1, B3GAT1, ENTPD1, CD226, NCR3, KLRC1, CD7, CD19, TIGIT, CD38, CD4, KLRC2, SLAMF6, IL7R, CD69, CCR6
